Paper: PMC11696116
Source: Rummagene, which extracts columns of genes from supplementary tables. Genes are given as human symbols even where the study used another organism, and not in the table's order.

Column: 41467_2024_55574_MOESM1_ESM.pdf-35-UPP1
Genes (12): NMRAL1 ASS1 CPS1 SLC25A15 ARG1 ARG2 NAGS TYMP OTC PUDP UPP2 ASL

Column: 41467_2024_55574_MOESM6_ESM.xlsx-Figure_3a-Unnamed_1
Genes (1633): LTBP3 GPAT2 RPS5 CSRP1 AGPAT4 PYGB EXOSC8 BMPR2 CA7 IARS1 DHFR CLIC1 UGT2A3 ADH7 MBOAT1 SEC11C RPS11 CDH5 RAD51B ENPP3 ACAT1 DSPP RPL7 APOD EIF3G PHLDB2 MRPS24 XPOT NOTCH2 DDOST CD248 PAK2 LTBP1 COL20A1 KCNK2 SORD GCK GPAT3 RPS14 PDCD11 UXS1 ARRB2 HNF1A MRPS16 FER1L5 MATN1 ADPRM CD9 PEAR1 MFAP1 AMH SPON2 SMAD7 TEC PRKCE MS4A4A DAP3 MRPS18A ADTRP UGT1A4 CAPN9 GNB1 HRG C1GALT1C1 PLA2G2C PPID RPL32 PFKP IL6 MRRF MRPL36 MRPL34 PHB2 PAPPA CEBPZ NCSTN SNRPD3 GMPPA MEOX2 SCUBE2 SHH RIPOR1 P3H1 MRAS MS4A6A ZFPM1 ZFP36 RAPGEF3 ALDOB TXNDC12 GPR4 ADIPOR2 MRPL48 SUPT7L CYP4F3 MTIF3 OPLAH ECI1 CPB2 NOS3 HAL PFKFB2 IGF1 COL2A1 GSK3B F7 UGT1A6 MMP13 IL10 P2RX6 PLD2 KLK6 ETS1 UXT RPL19 MRPL18 RPS3 LPCAT3 NODAL CD40 ADH1B RGMA ADAMTS3 PLLP FGF2 CDON MRPL4 PYGL GNPNAT1 DPYSL3 CLDN19 TGFB1 CTSG ASNS LPCAT2 ITGB8 PRKAR2A CAPZA1 EPHA3 PARS2 MTHFD1 SDC1 TCF4 CARMIL2 PPP2R1A SERPINA1 GUSB SNRPB MICAL1 F2 VIL1 DIO2 LCT ACADSB FOXA2 MRPL43 NRG1 GLS2 EPHA4 TSPAN8 ID4 SKP2 MMP8 GLA ETNK2 DARS1 SERPINC1 HNF4A COL15A1 PHGDH ARRB1 FLRT2 F2RL2 GNAS PLOD2 C3AR1 PHPT1 PGD UBASH3B FBN2 CTSC TLR7 SCD CHL1 PGF CLEC7A FOLR1 FARSA RECK THBD GSTZ1 STXBP1 RPL23 HGF PYGM ACAA1 PIK3R1 CYB5R1 WDR83 ST3GAL4 SERPINF2 PRTN3 HK2 TFEC TPM1 AKAP10 MRPS33 ALDH7A1 WDR3 ALDH2 B4GALT2 CAPN15 CFLAR AGER PGM1 PLA2G2E RNF11 LAMC2 RBL2 CAPN7 TNXB FGF1 ARFGEF1 GP1BA CD44 IBSP CAPNS2 IRF2 CDC25A TUFM HEATR1 CAV1 FCER1G CDKN2B ITGA8 CDC25C P2RY1 ANXA5 ACADVL PGS1 CILP RPL24 FLT4 SPOCK3 BSG IDH1 ICAM1 PXDN FBLN2 RPS3A IL4I1 GYS1 GADD45GIP1 CDH3 RPS28 RPS9 PGM2 COL12A1 RANGAP1 APOA1 PTPN11 LRIG2 CPT1B PTDSS2 H3C13 CBX5 PIK3CA ETF1 SYK RGS4 FASLG PLAT GAP43 CDC25B KREMEN1 CORO1B NFIC AK3 MRPL11 TSPAN32 RTN4R EIF4G1 CERS2 TREH MTMR6 ACVR2B TFB2M GREM1 CHCHD1 EIF3J VEGFC RAP2B SERPIND1 EPB41L4B RPL10A SEC61B ALDH1B1 PLA2G12A CH25H TERT SCARB1 MMP16 ARF4 KDR NTRK1 BCAN THBS4 PCOLCE2 EGFR LRP1 PHB1 EMCN FCSK TAF10 NOG PTGS2 FAH MRPS5 COMT MMP2 MDK ALDH9A1 SERPINB2 P4HB VWF PHYKPL MAP2K4 H3-3A MAOB RPS7 PPARA PROS1 ZFP36L2 DSP THBS3 LCAT SMURF2 ANO6 ADAMTS13 CDS2 PDGFA TBX3 MRPL10 PPA2 HPS5 TPI1 WNT7A E2F5 PFKL MFAP3 PLA2G2F EEF1E1 VCL FRZB EP300 RPS24 EDNRA HARS1 AGL RPS8 A2M PISD MRPL53 CYP1A1 ITGB5 FAU ITIH3 PLET1 ALDH3B1 COL19A1 POSTN ASCL2 MRPS18B ADAMTS9 CAPZB MGP GDF5 F3 BNIP3 PRKAR1A F2R FKBP10 GMPS GSR PLA2G2D MRPL16 APBB1IP PLA2G2A MRPL51 EIF3D F11R GNA15 IL1B ZFYVE9 SH3PXD2A TRPC7 CAST MGAM TMPRSS4 FKBP1B F10 GPX4 CDK1 EEF1A1 ANPEP ENPEP NMNAT1 ITM2A PCYT2 COL4A1 AIMP2 RPS27L MMP14 MYOZ1 MRPL2 MIF SNAI2 MIA3 CPT1C UGP2 CASP3 ADORA3 MRPL13 MMP25 DMTN ACTB EPHB3 BLOC1S4 DCT OCLN PSMB1 ZBTB17 RPL26 RAF1 GNE SCUBE3 MRPL44 TNR HSPE1 FERMT3 GAS6 SRP14 E2F1 SPARC AOX1 CHAT BLOC1S3 LCP2 PLXDC1 AOC2 EEF1A2 GSTK1 ZNF511 INHBC MRPS6 MRPL9 MTFMT SSR3 DCXR RPLP1 PLPP1 VASH1 MRPL19 PLCG2 ISLR SH2D3C SI MRPS14 RPS2 YARS2 DARS2 PPP2CB MRPS2 RAB27A ZEB1 GP1BB CREB3L2 PLA2G1B GATA2 CTNNA1 SSR1 LPCAT4 NAP1L1 FPGT GP5 LAMA4 HARS2 EIF3L RPS26 MRPL1 MPI CA12 CA13 ZNF423 SOX4 PLA2G3 SRP54 MRPS26 PECAM1 TMEFF2 NID2 ACHE MRPL17 AP3B1 PCDH12 ARHGAP35 C1QA SMAD5 MRPL21 PROCR CCT5 CXCL14 PTK7 DTNBP1 GEMIN5 GPD1L PTPN6 TRMT112 BYSL LAMA1 CA5B LNPK PTPRF TXN2 GFPT2 SRC MRPS35 DUSP10 SOS1 HMOX1 F11 DDX5 MMP1 EGFL6 OLFML2B MAT2A HRAS LMAN1 UCHL1 DBH GIP AXIN1 CHIA EIF4EBP1 GPAM COL18A1 ITGAM MACF1 SRP19 DMD EIF4A1 BGN LCLAT1 ITGB1 DUOX1 GSTP1 CLDN3 SLC7A5 RENBP GATA1 SFRP1 RPL10L SLC19A1 SARM1 MRPS27 DMP1 PCOLCE SPP1 P4HA3 HOXB13 SDC4 ASPN MORN4 ITGA7 CHKA IFNB1 CTSS MMP9 AGPAT1 ELK3 SPCS3 ACSL5 ARHGAP24 RHOBTB3 BMPR1A COL5A3 SCARF1 MGST1 MRPL28 GEMIN4 FAP MAPK1 CNTF GSPT1 RPS13 COL8A2 GNA11 TNFSF4 RPL38 CAPN1 HADHA COL1A1 FARSB FGFR1OP2 RPL23A GFUS PIK3CB SYTL4 PSEN1 TRIM72 PTN MTIF2 INHBA EEF1G CHPT1 IMPA2 IFNA16 GCLC ADRA2A ITGA4 MPIG6B HGD MRPL27 RASGRP3 VEGFA LAP3 CTRB2 MRPL54 DRD5 CCR1 HSPG2 CCND1 NAA80 MRPL57 RTN4RL1 DRD2 MRPS34 GSS LOXL4 ARHGEF19 EIF3B CYP2U1 INHBE NLE1 PCYT1A P2RX3 METTL2B NDEL1 ITGAL ZFPM2 MBOAT7 DVL1 PCYT1B AKR1B10 MTMR7 CA14 CAPN13 COMP SMAD3 S100A8 ZFP36L1 GSTO2 XBP1 EMILIN2 GCDH ADH4 HEMK1 EPHX2 RPL27A HPD CDH1 AURKB MRPS11 PIK3R5 MGST3 PTPRA EIF3I MRPL35 CD177 ALDH3A1 RARRES2 GAA ADAM10 PRSS56 ECHS1 DZIP1 FASN APEX1 COL27A1 CLASP2 JAM3 GPD1 FGF7 SFRP4 COLGALT2 FLT1 GATA3 HK1 ASNSD1 RBX1 RSAD2 ETNK1 ITGAE PGM3 MERTK PLA2G6 EIF3M CTPS1 RPS6KB2 DOCK9 SP140 OPTC SRPRA HDC MFAP2 MRPL38 MRPL40 TLL1 MAOA GSTO1 PRKCQ MMRN1 ACAA2 STX2 ITGA3 COL14A1 BUD23 RPS20 HPSE ERBB3 SULF2 CKS2 TRMT11 TGFB3 CAPN5 CSF1R PRDX3 NCAM1 PLD1 NRAS PLA2G4E RPL39 AGPAT2 COL6A1 GLIS2 PLPP2 INSL3 ATP7A RPL3L MAP1B LARS2 FOXC2 PAK1 KLK8 ALDH1A3 DGKK TLE1 HIF1A FPR1 ACSL1 LCMT1 RRM1 EIF2B3 CD47 SMAD2 BCAR1 SPCS1 TAB1 RPL4 NOX4 EIF4B COL23A1 FGFR1 NARS2 TAF12 TIMP2 AARS2 RPL28 RPS29 GRIN2C ADAMTS8 LPCAT1 GSTM4 WDR77 CHIT1 DHDH SHMT1 TAT GATA5 CYP1A2 TNC ITGA1 ITGA6 IARS2 G6PC2 DAG1 LYPLA1 CD86 TAF9 MRPS30 EHD3 CLDN4 RUVBL1 PAX6 PEMT PFKFB4 VKORC1 GSN SMOC2 OXA1L EIF4E MRPS25 COL26A1 LTBP4 TLR2 MAP3K7 ACVRL1 MFAP5 MRPL14 MRPL41 DDX10 LCK F2RL1 AURKAIP1 WNT2 F2RL3 MAFF MAP3K3 SUPT3H ALDH3B2 VCAM1 COL11A1 BMP10 WIF1 DST ADORA2A PTGER3 BCL2 P3H2 DKC1 MYL9 EDIL3 MPL ADAMTS14 HEMK2 MRPL22 GRN WARS2 JAM2 TWIST1 IGSF6 SKP1 NLK RPL37 PDGFB CCND2 GNPDA2 MYH9 CX3CR1 LCMT2 KDM1A PRKCG RPS4X SMAD1 UBA52 VEGFD PGM2L1 EHD1 TLR4 CAPN11 COL13A1 CA1 MRPL12 P2RX4 ACADM ERG SPON1 ARHGAP28 DCN ACSL4 FBP1 P4HA1 METTL6 ISL1 GNA12 SRF SDC2 MRPS7 MAFG FCGR2A NRP1 APEH ALDOC PDPN NFE2L2 SH2B1 ABHD2 EPHB2 GSTM3 CXCL9 PIK3R6 NPL DCBLD2 TAGLN NCAN GSPT2 RREB1 CAPN8 CAPN12 CD109 ITGBL1 RPL3 FZD6 CDK5 SH2B3 ITIH5 LAMA2 SMPD1 PLEK MARS2 CLASP1 MRPS21 H3C2 GPI ADH6 RHEB FMOD NANS CDH2 CAPN3 MBOAT2 PDE2A GDF6 TGFBR2 CDC42 CTSK COX7A1 ACOX1 TRAT1 TXN EIF4H ACOX3 SLC1A1 CD14 ITPR1 EREG RHOC UAP1 RAD51C GNPDA1 NME1 CDKN1A HK3 MRPS9 MSN CCN4 UGT1A1 GLB1 PTK2 ADAMTS16 COL4A4 KHK PNMT GOT1 KLF4 SRP68 ITGAD CA4 PIN1 GLI1 CAPN2 CCR2 ILK C6orf89 RAP1B RPL22L1 LOXL1 MRPL15 EIF3E CADM4 ALOX12B GRHL3 SULF1 ITGB4 MYOF COL1A2 TOP1 RUNX1T1 F13B MCAM SDC3 ADAMTS18 PRDX2 SHC1 LAMB2 ITPR2 CBR1 JMJD1C EIF3K RHOA ITPK1 AKT1 RPS21 PRKACA GYS2 ROCK2 CAPNS1 LRP4 SRPX ZNRF3 HPS4 ADAM17 LAMB3 FIBP GJA1 NDNF WFDC1 SLC12A2 PLOD3 EPRS1 KAT5 TSKU RPL12 YWHAZ EEF1B2 RPL13 ACVR1C APP RPL22 SERPINE1 ACTN1 VPS45 HBEGF ATP8B4 PLAU TFRC ITPR3 RPS6 MMP24 PPL PLA2G5 SRPRB GLUL MRTFA EIF2B2 POFUT3 CTNNB1 MRPS10 CYP3A5 HEXB ACSL3 GPAT4 BMP1 HSPA8 FZD7 TBXA2R DYSF FBP2 EMILIN1 EXT1 UGDH PDCD10 FOXC1 PLOD1 DOCK1 APOH CRLS1 CBR3 PFKFB1 IL24 SMS CCN1 COL6A6 PLA2G10 PYCR1 MFN2 FRAT1 RRM2 BMPR1B RAP1A RPS25 GFM1 PREP WAS RCOR1 CPT1A P2RX7 LUM FLRT3 GGCT SF3A2 PPA1 ITGAV TLL2 SCUBE1 RARS2 CHKB CD200 PLSCR1 JMJD7-PLA2G4B P4HA2 F5 FYN FBXW7 MRPL3 FGFR2 CAPN6 VARS1 ADAMTS2 PDX1 FZD1 DOCK8 CXCL12 TNF FN1 GMPPB TYMS FERMT2 SLC4A1 TFDP1 CA6 ICAM5 LYVE1 AGRN TBXAS1 SEC61A1 KRT1 RAB5A ECI2 ENPP4 GALK1 PDGFRA MARS1 MATN4 IRF1 MECP2 NR1H4 PIK3CG CCN2 AJUBA PCNA PROZ PIGW IL20RA FST MATN3 PLEC CA9 TMPRSS6 RPL37A SEC61G EIF2B4 CYP2E1 LDB2 RAPGEF4 PPP2R1B GALE NFE2 BMP7 MRPL45 IDH2 AIF1 RPL29 COL17A1 TMIGD3 LAMC3 GOT2 PHOSPHO1 FBLN1 ARG1 CDS1 RPEL1 LAMA5 GGCX ACAT2 NARS1 TWIST2 PMM2 XYLB LRRC15 EIF2S3 GNPAT MGST2 SYT11 ITGA2B DOCK11 FOXF1 SOX2 BMP4 SLC11A1 ADSS1 NUP155 CD163 NF1 MRPL52 GIT1 LMOD1 PAFAH2 LRRC32 GGT6 RASGRP1 MTMR2 CCNB1 PLXNC1 GBE1 PTPN1 MRPL39 STXBP3 LPGAT1 RPS15 P3H3 FURIN SERPINH1 HEPH SP1 SPRR3 SH2B2 ITGA2 LEFTY1 SYT7 AARS1 PPIB SEC61A2 HMG20B COL4A2 TREX2 LOX RPL27 MTOR KGD4 PRKG1 ACAN RPL36A ACTL6A JAK2 MRPS15 GATA4 COL9A2 GGT5 ITGA11 MRPL47 ADH5 SOD1 RAMP3 TRPC3 F8 YARS1 ADAM12 PLAUR NOC3L GGT7 DDR1 USF1 EFEMP2 PHF21A INPP5F PRKCD COL9A1 GATA6 LAMB1 PRKACB CASK TGFB2 WNT5B TNN FOSL1 FBN1 TXK TARS2 MTR DUOX2 ADAM9 IL1A ITGAX EMILIN3 POLD2 MMP7 ETV5 SSR4 RPL14 ENPP1 GFPT1 PFKM RPL18A F13A1 GSTM1 IL18R1 SERPINE2 PTGES ERBB2 TRRAP TSFM RPS23 PPIL1 MRPS28 RPL34 LAMA3 PFKFB3 RUVBL2 MMP19 ACVR1 GIPR MFAP4 ACVR2A EEF2 MRPL50 STK24 GPD2 ROCK1 EHD2 NEFL CTBP1 EIF3A RPS19 CA3 MRPS23 RBL1 CDIPT PRPS2 BLK GLS TYRO3 GALK2 EEF1D ITGA10 CTSB MRLN CD151 CMAS VEGFB MRPL58 GNA13 INHBB MTRF1L SELP BMP2 CDT1 HADHB RARS1 ACTG1 MRPL49 MMP20 ENTPD1 FBLN5 MAP3K5 COL4A6 KLK7 HBE1 KCNJ8 SRSF6 G6PD EIF2B5 PLG GPX6 APOE GLUD2 ID1 COL28A1 TGFBR1 GALT CA2 TNFAIP3 TSPO APC CA8 ADAM15 MTMR1 SMURF1 HTRA1 RPL31 DDC MMP17 HSPB1 GPX2 SPCS2 ALDH3A2 ERAL1 PTDSS1 GDF7 RASGRP2 CLDN1 GP9 UGT1A9 AURKA ELN RPS16 ABCA6 MAP2K1 EARS2 TIAM1 TOR1A EIF1AX WNT4 ANXA8 MMRN2 RPS6KA2 HBP1 ENO1 BTRC TH MAFK GNG2 PML PTGS1 SSR2 PTGDS MRPL24 ENPP2 SEC11A HDAC2 ADAMTS1 AIMP1 GARS1 EIF2S2 MAPK8IP3 PPP3CA ECM2 WASF3 FUT4 RPN1 UBE2C QARS1 PPP2R5A HPGDS DOCK6 ADAM8 ITGA9 TRAPPC4 FERMT1 COLGALT1 H3C14 MRPL20 COL6A5 MSR1 ADAMTS5 SMAD6 CD36 CYP2J2 KLK2 NIT2 CARS2 EIF3H PLA2G15 C1QBP RPN2 CYP2C18 ITGB6 TFPI PTPRS LGALS1 COL6A2 WDR12 MRPL42 COL3A1 MRPL46 MAG CAPN10 RPS6KB1 MAF BPTF P2RX2 RPS27 RPL18 ALOX15B LYN F12 ITGA5 CMA1 LOXL2 CARMIL1 MRPL32 RPL15 RPL6 RAC1 ANXA1 VARS2 COL25A1 NAGK SLC25A3 DDX18 PABPC4 ENTPD2 PHLDA1 NRXN1 NREP MRPS12 IMP4 RPL8 MMP15 PFAS VPS16 MADCAM1 BMP6 PTCD3 SIRT4 GLI3 EFEMP1 PRKAR2B IFNG CTH VAV3 LOXL3 KAT2A PDPK1 NUCLEOLIN BTK FARS2 VIM TARS1 ARMCX1 CA5A GNA14 AXL PTGES2 AMHR2 METAP1 EDN1 MRPL55 GRIN2A KIAA0319 SARS1 P2RX1 ITGB7 CUL1 MRPS31 VCAN MYLK NLRP6 FLNA MRPS18C VAV1 NXT1 ACADL CHRD MAPK3 RRM2B PRCP CD93 VAV2 COL6A3 GPX3 HPS6 DDR2 COL4A3 EIF2S1 EIF2B1 TIMP1 THBS1 WNT5A CTPS2 GSTM2 KARS1 MRPL37 NID1 REG1A RPL30 MUSK CPS1 CPT2 ACTG2 AGPAT3 COL8A1 RTN4RL2 ADM HADH SLC7A11 MMP12 TTR CRK HGFAC COL16A1 MSH2 CAPZA2 SNAI1 PRKAR1B FMO1 RAB3A ITGB2 GSTA5 CARS1 GPX7 LTBP2 KANK1 GCLM TPO ZEB2 PLA2G12B EHHADH PMM1 ACADS ANXA6 E2F4 CD34 CRYL1 MMP11 EIF3F TRAM1 TLN1 LARS1 NTN4 THBS2 PDGFRB GFM2 NANP COL4A5 COL11A2 RBSN NOL3 COL5A1 LYPLA2 GLI2 ADAMTS4 SRP9 CXCR4 TFPI2 SERPING1 LAMC1 ICAM2 ALDOA WARS1 METTL1 GMDS AKR1B1 EIF5B C1QTNF1 SIGLEC1 MRPS22 COL5A2 SRP72 RPL35A EVPL RPL35 ZNF593

Column: 41467_2024_55574_MOESM6_ESM.xlsx-Supplementary_Figure_5a-Supplementary_Figure_5a
Genes (1630): BMP1 PFKFB3 TMPRSS4 RPL12 KRT1 PTPN6 GSR ALOX15B THBS4 GPX6 F7 RPS7 FOXC1 GSTM3 PRKCD FGFR1OP2 EIF3D PLA2G10 SEC11C UAP1 ISL1 GGT6 LYVE1 AXIN1 PLA2G12A SPCS1 H3C14 KLK6 MMP12 P2RX2 TBX3 FBP2 MRPS31 MRPL36 PRDX2 LTBP3 PCOLCE LCP2 EXT1 ACAA1 ADRA2A ITGB2 PLLP LAMA1 TOP1 MGP GIP CD47 RAP1A RIPOR1 SP140 RSAD2 E2F1 GGT5 FARSA TRAM1 GFM1 TLR2 FBP1 ASNS TBXAS1 ST3GAL4 CCR2 GCLC SRPRA MYOZ1 GEMIN4 KHK SF3A2 MICAL1 HEATR1 STX2 PABPC4 UGT1A9 PPA1 UGP2 GNA15 ASCL2 LOXL3 EXOSC8 GNPDA1 MRPL27 CSF1R MTIF2 RCOR1 ACADSB NODAL RPS19 RPL27 USF1 IMP4 PLAT NDEL1 EIF2S3 GNPNAT1 NR1H4 FYN CAPN1 MMP24 KCNJ8 SERPINH1 LAMA5 EHD3 CAPZA1 DDX10 SYTL4 PGM2 MMP19 MARS2 GSTP1 PPIB PPP2R5A CAPNS2 F12 VIM GPR4 BUD23 SLC1A1 GATA1 PTGES2 ZNRF3 PIK3CA IARS2 XBP1 SMURF2 MRPL47 PCDH12 HSPE1 VAV2 WAS ALOX12B HSPB1 EGFR OPLAH MRPS16 HBEGF MYH9 C1QA LOXL1 KLF4 NRG1 ADAM9 ITGA5 HADHB SOX2 RPS6KB2 MBOAT7 SRP19 FKBP10 SEC61B F13B WNT4 EMILIN2 DTNBP1 WIF1 KAT2A SPON1 COL4A3 GNPDA2 MYL9 PLAUR PFKP FGF10 COL5A1 ENPEP CAPZB NF1 JAM2 ELK3 ACAA2 PLA2G6 CDH3 SERPIND1 NARS2 G6PD NEFL COL17A1 XPOT GPAT2 ITGAL PLAU HIF1A DDR1 CDIPT EDIL3 CHRD PIN1 PHB1 MRPS5 TSPAN8 GNA11 LUM CTSS UGDH MRPS18A LDB2 ECM2 PPA2 CA5A MRPL11 SHC1 AOX1 RPL35 SOX4 NUP155 LRP1 MRPL46 SMAD1 GSTO1 C6orf89 CA6 CYP2E1 ADM LAP3 PTPRA TYRO3 C3AR1 EVPL ITGAX SDC1 FARSB ACTB ETNK1 ADAM15 HADHA PSMB1 CAPN6 SLC25A3 YARS2 SUPT7L RPL14 FZD6 G6PC2 RANGAP1 POFUT3 BMPR1B PTK7 PDGFRA MRRF PCNA FIBP PIK3R1 TSKU MRPL49 MRPS21 HADH PRTN3 LAMB1 PDPN GREM1 CAPN15 CA3 PCYT2 MMP11 PROCR PLG LCT MRPL48 MTHFD1 TFB2M CD34 C1QTNF1 RAP1B MRPS27 DDX5 CXCR4 XYLB CLDN3 PRKCE RNF11 RTN4RL2 RAD51B FRAT1 SPP1 SEC11A RPS27 GLI3 ADAM12 MS4A6A MAP3K7 EIF4EBP1 FGG GGCX COMP CLEC7A CAPN12 CA2 F2RL3 EEF1B2 APOA1 FGFR2 CA14 CPS1 MMP25 PLOD3 HARS2 PLPP2 COL4A4 SIGLEC1 COL11A1 CD163 TREX2 PHOSPHO1 SEC61A2 SRPRB RPS5 MRPL2 KREMEN1 MEOX2 ACADS MRPL38 RUVBL2 NLK HGD PFAS DARS1 RPL31 MFAP5 TRPC3 MFAP1 TNXB TXNDC12 MERTK RPL28 PLCG2 DARS2 NUCLEOLIN CDS1 PROS1 MORN4 VPS45 SDC2 SPARC APOH FOXF1 ROCK2 COL3A1 PDPK1 ID1 ABCA6 RPL36A CD109 RPL7 JAM3 GLUL AP3B1 ADIPOR2 MTOR TSPAN32 SORD CYP1A2 CILP VAV3 MAPK8IP3 MRPL52 GBE1 LCAT KCNK2 EIF3K MBOAT1 DMTN RPS11 MRPL24 AURKA MMP7 CERS2 ACOX1 IMPA2 PHLDB2 PARS2 ADAMTS2 VPS16 HPS5 GPD1L COL4A6 GOT1 SLC19A1 P4HA3 CXCL14 OCLN ARG1 AMHR2 APEX1 MRPL32 DAP3 CMA1 HMG20B TMPRSS6 EDN1 SRF VCAN PAK1 TRIM72 MIF CD14 PRKAR2A MAG ITGA11 F3 DUOX1 MRPS14 GAA PLD1 UXS1 PTPN11 PTGS1 SLC11A1 P3H3 ANPEP LARS2 MSH2 CTRB2 CDT1 EHHADH TIMP2 AMH NOG COL14A1 SEC61G CREB3L2 SNRPB ATP7A OLFML2B GRN CMAS PTDSS1 PFKL TMEFF2 SARM1 CRYL1 SPOCK3 GSTM1 EIF4H ASPN RPL24 MRPL58 LRIG2 RHEB ITGAV MAPK1 PPP2CB ZBTB17 RRM2B MPL MRPL13 NOC3L EIF2B1 RPS6KA2 CTH THBS2 TRAPPC4 ALDH3B1 BMPR2 MMP15 SRP9 GMDS DST NPL PRKCG NANP ILK INPP5F F2 NTRK1 RAMP3 SH2B1 RREB1 MPI BLOC1S3 TFRC RARS1 GLI1 GDF5 GPAT4 RPS2 TERT TIMP1 ACADVL ECHS1 CDS2 BYSL PPIL1 MTIF3 ADAMTS16 CA7 MRPS34 HEMK2 PDCD10 MTMR6 SLC7A11 LAMA2 RBL2 CLEC1B RASGRP3 PLA2G2E EEF1G ACTG1 FGF2 EPHA4 INHBA KLK2 PHB2 TRMT112 SDC3 TARS1 TWIST1 MRPS22 MMP1 ADH4 HEXB NRP1 EEF1A2 COL6A1 FBLN5 SH2B3 ITGA1 CARS2 CARS1 GLB1 SKP2 SERPINA10 DHFR CEBPZ TPM1 ITGAM CX3CR1 CHAT ERBB3 PGF ERG DYSF MRPS7 IRF1 CTSC CLDN19 PGS1 RBL1 MRPL57 GPX3 GRHL3 MRPL9 ETNK2 DZIP1 MRPL22 ITPR1 GLS2 ECI2 TH PRKACA RGMA ETV5 ABHD2 E2F5 RHOA DOCK11 PDX1 MRPL28 ADORA2A PDGFA ERAL1 LRP4 ACVR1C EIF3M FZD1 CD151 ARMCX1 HGFAC CSRP1 MAFK DMD RPL29 RPN2 P4HB ACAT1 GGT7 IRF2 F8 COL11A2 PTGS2 MTFMT AKAP10 NDNF RBSN SCARB1 FOSL1 RAB5A ZNF511 GMPPA GFPT1 GP1BB ALDOA CLDN4 HDAC2 BTK MCAM NCAM1 CA5B SLC12A2 NRXN1 EPHA3 RPS3A PPARA CCN2 IL4I1 RAP2B HSPA8 ADH5 FERMT2 TRMT11 PLEK DCBLD2 P2RX4 HBP1 RPL34 GGCT SMAD3 FUT4 PTPRS ENO1 RPS26 GOT2 COL5A2 LPCAT2 MACF1 DPYSL3 PFKFB4 SSR3 TPO RPL39 TAF12 THBD RAC1 EIF4G1 CCT5 HAL GCLM GNB1 CRLS1 ALDOB FASLG TLL2 MMP16 PLA2G1B LPCAT4 RPL32 RPS15 GPX4 ITGA4 CDH1 GPX7 HOXB13 NOTCH2 MRPS24 RPL4 BGN SH2D3C PLPP1 COL4A2 STXBP1 WDR77 PSEN1 MTMR7 FKBP1B ITIH5 GATA3 FPGT CAPN7 AURKAIP1 SMAD6 ICAM1 CHPT1 RTN4RL1 RAB3A GPD2 SRP54 MRPS12 GPAM NAGK RPL6 MRPL21 SHH ACSL5 DRD2 PAX6 RECK HPSE SCARF1 IL18R1 GNA14 FBN1 PTN VASH1 PCYT1A PLA2G4E ERBB2 WARS2 EHD2 DOCK8 TYMS C1QBP CD9 RPEL1 CAPNS1 RPL38 SRC ITGB1 SCUBE3 WDR12 FST F10 TAF10 RPS20 FBN2 ADORA3 EIF4E HRAS NCAN ZFPM1 METTL1 TNC MRPL50 NOX4 COLGALT2 MRPL34 CDON CPB2 BCAN NAA80 PMM1 VCL INHBB LCMT1 SYT7 GEMIN5 PISD COL26A1 GPX2 ACOX3 TRAT1 TNF PHPT1 RPL3L PLA2G2D GPI RPL10A RUVBL1 MRPS18C COL18A1 RHOBTB3 C1GALT1C1 AKT1 GMPPB ROCK1 OXA1L EFEMP2 KLK7 APBB1IP CDC42 GIPR COL6A3 HDC IDH2 ICAM2 SERPINA1 MRPS30 CHL1 CD177 FBLN2 MRPL3 TAGLN ADSS1 RPLP1 EPRS1 CDH5 RPL19 CD36 KDM1A HARS1 ADH7 SMPD1 PLA2G5 NTN4 PDGFRB HK1 EIF1AX GIT1 MFAP4 PFKFB2 PECAM1 ENTPD1 PPP3CA MRPL41 NCSTN GLUD2 P2RX1 TEC ENPP1 DCN CAPN9 MRPS28 MRPL39 ADAMTS1 INHBC COL4A5 CDK1 IL10 MRPS26 AKR1B1 GLA ALDH1B1 TAF9 ADRA2B ALDH1A3 AARS2 DAG1 WDR83 COL9A1 BMP10 BMP2 SGCD IL6 TTR ACAT2 AK3 EIF4A1 PMM2 DDX18 FLT4 FAH EEF1E1 TFEC CYB5R1 CD86 BCAR1 RPL18 IL24 TNFSF4 ACVR2B LCK RAB27A ADH6 VEGFC EIF3A LGALS1 BMP4 PDGFB GSTZ1 METTL2B FOXC2 ARF4 PYGB DVL1 NIT2 COL2A1 NFE2 EHD1 NREP PDCD11 EIF3E ARRB1 COL15A1 SEC61A1 RPL23 ISLR LOXL2 CHKA MRPL12 DUSP10 ENPP4 EEF1A1 MRPS15 RPL13 STXBP3 GP1BA ETF1 CA12 CFLAR CRK HMOX1 RPS23 DRD5 RPL8 YWHAZ EIF2B3 AGPAT4 DCXR SRP14 SNRPD3 BLOC1S4 FCER1G SYT11 KDR EFEMP1 PEAR1 NFE2L2 PYCR1 ACTN1 ZNF423 PIGW GSN MRPL1 RPS4X ALDOC RASGRP1 SMOC2 ATP8B4 PRSS56 SMS ADPRM SSR4 EPHX2 DCT LEFTY1 FER1L5 RPL22L1 RPS24 COL28A1 PLA2G2C DOCK9 APOE PTGDS SRP72 THBS1 CPT1A ID4 H3-3A LAMB3 CH25H RPL3 CDKN1A ANXA1 RRM1 DBH PRDX3 GUSB CTPS1 EREG ADAM10 MFAP3 ZEB1 IFNG P2RX7 PTPRF RPL23A CTNNB1 MRPL53 RAD51C VKORC1 PHGDH CCR1 ACTL6A PTCD3 GNA13 MAP3K5 VARS1 MIA3 COL8A1 FN1 CLASP1 BPTF AGPAT1 PCYT1B GFUS GNG2 MRPL55 CA9 APOD SMURF1 EIF2B2 TLR4 TFDP1 CORO1B PCOLCE2 PRCP BNIP3 GCK ANO6 MBOAT2 MRPL4 CAV1 RPL37 SH3PXD2A PAPPA MECP2 MAP3K3 UGT1A6 ALDH7A1 ADAMTS18 IBSP COL1A1 TNFAIP3 SFRP1 TXK LYN IL1B GATA4 MTMR1 MGST2 CDC25C RPS9 ENPP2 TWIST2 NANS PTGES CHCHD1 ITGA3 DOCK6 PPP2R1B P4HA1 GRIN2C COLGALT1 PLXNC1 ACSL1 TNN GLI2 GNPAT MAP2K1 SCUBE2 TMIGD3 PRKAR1B ALDH3A2 PLET1 ARHGAP28 PYGL MRPL10 MRPS9 MTR RPS6KB1 ZFP36 MMP13 CYP2U1 GARS1 CUL1 VEGFB MATN4 RASGRP2 NFIC PRKG1 RARS2 TSPO MMP17 FOLR1 PLA2G2A EARS2 SP1 LYPLA2 MRPS10 PLA2G15 LTBP2 LAMB2 ENTPD2 RPS3 ADAMTS14 SLC7A5 ALDH9A1 ZFP36L1 NOS3 ENPP3 UBA52 MRPL17 TPI1 PHF21A TRPC7 NID1 CHIA COL6A2 RPL37A AGRN F2RL2 GRIN2A BLK TGFBR2 SYK NAP1L1 RUNX1T1 EDNRA CDC25B MMP3 MAP2K4 BTRC FZD7 MSN AURKB CAST TGFBR1 MRPL43 ADAMTS8 MAP1B FERMT3 CD248 MADCAM1 FASN ITM2A RPS25 SDC4 GP5 LYPLA1 CHIT1 GALK1 PGD MARS1 DKC1 EIF3F NOL3 UGT1A4 MRPL16 AGL HNF4A PRPS2 APEH COL16A1 GPAT3 PRKACB ACAN DDOST MRPL44 SCD PTDSS2 UBE2C GFM2 CA8 STK24 CBR3 COL6A6 RPS14 COMT AIMP2 GATA5 ADAMTS13 GSK3B EPHB3 THBS3 MRPS6 PPID CLASP2 RPL22 GCDH CBR1 TOR1A ARHGAP24 P3H1 GLIS2 ACSL4 NRAS GMPS IGSF6 AIF1 PRKCQ PLEC CDH2 HGF NME1 CBX5 SRPX JMJD7-PLA2G4B MRPL37 GALT TIAM1 FRZB CYP4F3 P4HA2 GAS6 CCND2 ADAMTS3 LPGAT1 CTSB YARS1 KNG1 SARS1 IARS1 ITIH3 FAP FGF1 RPS21 FCSK ANXA8 SULF1 MPIG6B RPS28 GSTO2 ITGB8 IL20RA ALDH3B2 TGFB1 SOS1 APC EPB41L4B CAPN13 ITGB5 GDF7 GSS UBASH3B RPL30 MAOA ADAM8 MS4A4A FPR1 SMAD7 TXN ACTG2 NLE1 ITGB4 MGST3 MMP9 SERPINB2 S100A8 LCMT2 VEGFA EIF3G TCF4 KGD4 GNAS ZFP36L2 GFPT2 HEPH AGPAT3 PPP2R1A VEGFD MSR1 INSL3 BMP6 VCAM1 EIF2S1 JMJD1C ANXA5 LAMC3 ITGA2 MRPS18B MRPL45 AKR1B10 FGB IGF1 SMAD5 MAOB TREH MRPS33 POSTN CD40 MFN2 ITPR3 NXT1 CA13 CPT1C CCN1 F2R LPCAT3 MMRN1 TAB1 CPT1B FLT1 HBE1 NID2 MRPL35 ITPR2 METTL6 BMP7 PIK3CB ITGAE PIK3R5 RPL10L ITGB7 DSP PFKM LAMC1 EIF3B P3H2 CKS2 SERPINC1 GSTM4 GAP43 ANXA6 COL4A1 H3C13 GLS FURIN CD200 TGFB3 ITGA2B AGER KIAA0319 CYP3A5 COL8A2 UGT2A3 TAT MAFG RPL26 EMILIN3 EGFL6 EIF2B4 UXT PGM3 SOD1 ITPK1 MAFF LCLAT1 CADM4 ADTRP LOXL4 COL19A1 GYS1 MRLN PLA2G3 REG1A PYGM IL1A PHLDA1 OPTC ECI1 TARS2 WASF3 VIL1 EP300 FLRT3 CTSK ZFYVE9 MMP14 TGFB2 SULF2 PIK3CG SCUBE1 FLRT2 COL5A3 WARS1 SLC4A1 TLL1 VWF CPT2 MYOF SPON2 MAPK3 CARMIL1 COL6A5 CD44 CAPN10 EIF2S2 FBXW7 FGF7 CYP2C18 SELP F5 SRSF6 GP9 SERPINE2 HK3 FAU RPL18A AOC2 MRPL54 CAPN11 F2RL1 FGFR1 BMPR1A RPS8 EIF4B PTGER3 H3C2 ZFPM2 LRRC15 MGAM CYP1A1 HK2 COL27A1 KARS1 MRPL51 MDK HPS4 MTMR2 SSR1 RHOC RPL15 MRPL20 PTK2 EEF2 NLRP6 ARFGEF1 MMRN2 GSTK1 CXCL9 BSG CDKN2B TNR SFRP4 SRP68 UGT1A1 JAK2 DOCK1 FBLN1 KLK8 PLD2 ADH1B ITGA8 RPS6 CDC25A P2RX6 DIO2 KANK1 PHYKPL SNAI2 PML RRM2 F13A1 TLN1 PREP MRPL15 LMAN1 GSPT2 P2RY1 AIMP1 INHBE EIF3I PLXDC1 IDH1 RPS16 SSR2 MTRF1L PEMT ZNF593 LPCAT1 GNE FMOD B4GALT2 ITGAD COL1A2 LTBP4 COL20A1 DUOX2 PPL CTNNA1 ASNSD1 PGM1 GATA2 ACHE SMAD2 TFPI CNTF CASK RTN4R LOX ITGBL1 FERMT1 EMILIN1 EIF2B5 A2M TLR7 COL9A2 LMOD1 IFNB1 UCHL1 WNT7A LAMA4 HSPG2 CA1 FLNA FOXA2 E2F4 MAT2A CXCL12 METAP1 RAF1 ALDH2 VAV1 FCGR2A TUFM APP LTBP1 GPD1 HRG RAPGEF3 WNT5B HPS6 SHMT1 MRPS35 EIF3L SH2B2 GJA1 GADD45GIP1 SERPINF2 CAPN5 SERPING1 MRPL19 GSPT1 GALK2 RAPGEF4 ACVR1 QARS1 IFNA16 ZEB2 TLE1 ETS1 WNT5A ADAMTS5 GNA12 VARS2 GALE ACVR2A AJUBA MRAS PROZ ITGB6 MMP8 CCN4 SIRT4 PLA2G12B MRPL18 TXN2 WDR3 ACSL3 RENBP FMO1 MUSK RBX1 MYLK PAFAH2 MRPL40 CAPN8 SNAI1 PAK2 SERPINE1 PFKFB1 F11R TBXA2R SKP1 ACVRL1 MRPL42 COL12A1 CHKB CLIC1 MATN3 MRPL14 POLD2 MFAP2 EPHB2 AARS1 CLDN1 ITGA7 PRKAR1A ITGA6 ADAMTS9 PGM2L1 SPCS2 HEMK1 LNPK MRPS2 MMP2 MAF P2RX3 AXL ELN GATA6 CTBP1 EIF3H ARHGEF19 EMCN WFDC1 CA4 TSFM PLOD1 MRTFA ADAM17 SI PXDN SPCS3 BCL2 EIF5B CD93 RPN1 HPD RPL35A LAMA3 LARS1 CYP2J2 MMP20 RPS29 MRPS23 MGST1 ARRB2 ICAM5 EIF3J PTPN1 HNF1A MRPS11 CARMIL2 GSTA5 MRPS25 RPS13 CAPN2 RPL27A CCNB1 COL25A1 RGS4 RPS27L CASP3 HTRA1 ACADL TRRAP NMNAT1 FARS2 CTSG CTPS2 KAT5 COX7A1 SUPT3H NARS1 CAPZA2 ITGA9 DGKK CDK5 ITGA10 LRRC32 ADAMTS4 PRKAR2B CAPN3 DDC HPGDS GSTM2 LAMC2 AGPAT2 COL23A1 PLA2G2F CCND1 EEF1D ARHGAP35 DDR2 PLOD2 PLSCR1 PDE2A ALDH3A1 TFPI2 DHDH ACADM

Column: 41467_2024_55574_MOESM6_ESM.xlsx-Supplementary_Figure_7b-Supplementary_Figure_7b
Genes (26): ASL UCKL1 DCK UCK1 DHODH UPP1 CMPK1 PUDP CPS1 UPP2 UMPS ARG1 UCK2 NAGS TK2 CAD CDA TYMP OTC SLC25A2 MTOR ASS1 NMRAL1 TK1 ARG2 SLC25A15
